Source: Rummagene, which extracts columns of genes from supplementary tables. Genes are given as human symbols even where the study used another organism, and not in the table's order.

Genes (445): COL14A1, ZNF398, LGR6, TBX3, VPS35L, ANKRD11, VSTM2A, PMM2, GULP1, ZP2, GADL1, DTX2, CTNND2, GOLGA6B, ABCC6, FBXO40, CCDC85C, ARHGAP1, CCNK, MYLK2, GNAL, PLEKHH2, HEXB, CRBN, STAT3, GABRG3, TXNDC11, RSPO2, COXFA4, RBPMS, STATH, ZIC1, TP53TG3D, CNTN6, SCHIP1, ANXA1, DIP2A, HDC, IRF9, U2AF2, SAXO1, PTPN23, CYP2C18, DYNC1H1, AKT2, GAL3ST1, ROBO2, DOCK5, HLA-F, ALDH8A1, KRTAP1-1, KCNE4, PRB3, STX2, MEIS1, AQP9, EVA1C, TOM1L1, NUAK1, ADGRD2, GOLGA6L2, IKBKB, FAM168B, NOVA1, BRF1, SH3PXD2B, SCN1A, CDH18, METAP1D, PDS5B, LUZP2, COL5A1, ZNF37A, GRIK2, MROH5, NOS1, GNAQ, ABHD17A, MEIG1, COL9A2, ZNF471, EIF4A2, PIP, CLDN19, DHFR, KIAA1549, SULF2, HBG2, DTNA, PSD3, ENTREP1, CACHD1, TTN, CCDC141, USH2A, VWA5B2, LNPK, SHISA9, KMT2C, GLRB, FOXJ1, NACA, IGSF9, HGSNAT, DAB2, TREML2, FERMT1, CDC25A, TRIM48, APOL3, MCOLN3, MATR3, ITFG1, ADCY2, PLEKHD1, RAB37, ANKRD18A, FSTL4, HCLS1, HYAL4, SOX4, STARD5, RGSL1, AQP5, THSD4, CNIH4, FBXL17, ADGRF3, ZNF285, RUFY4, PNRC2, COL16A1, RALGDS, PCDHB6, CHAF1B, CDC123, TRAPPC9, SGTA, RANBP17, MYBPC3, ABCA13, CADPS2, CHST2, POLA2, DOK7, TICAM2, ZNF148, NAA15, ZNF175, PRRC2C, ACO2, CR2, NDUFC2-KCTD14, NADSYN1, MYH8, SLC6A15, CHCHD5, INTS11, MUC4, CSMD1, IER2, TGM4, BCCIP, TACC2, STK25, CDA, MRPL21, PLCB1, ANO8, GNAS, MUC2, YIPF4, ZNF99, PNPLA1, FBXO43, ARHGAP45, LMO4, ROBO1, FOXD4, MUC19, SRGAP1, TMEM67, SPATS2, CSMD3, CPNE3, ETAA1, AKT1S1, TNN, FOXP1, OPLAH, RIMS2, PDE1C, ZNF716, TANC1, MAP3K3, ATAD3C, CDK5RAP2, TMEM74, TENM2, KLF3, GCN1, PDCD7, NLRC5, ZC3H7B, SNX15, PTPN2, ROCK2, PSG7, PDZD2, WDR47, IGSF8, GNB2, PREX2, PXDN, DMBT1, GLRX, MGST2, TRPM7, C2CD5, PGAP4, SESTD1, ODAD2, ZFR, CUL9, ADAMTS7, ESCO1, NDUFC2, PCSK9, IFT56, DACT2, APP, FBLN7, RANBP2, TRPM1, CCDC8, CGRRF1, TPH1, ASH1L, PEX5L, ACACB, C1QTNF8, TMEM163, IQCH, NYAP2, PDE4A, IGFN1, STAU2, GGT1, SOX7, ARAP3, SPECC1, GORASP2, SHC3, PATJ, PLEC, ZNF652, ZNF705A, SERINC5, CROCC, RAD51B, TNXB, RFC4, LRRTM4, EPM2AIP1, PGR, RBM25, SORBS1, COP1, LLGL1, CNR2, PARD3B, ANK1, MYH6, POSTN, CRISP1, NPIPA1, ATP8B4, CDK7, ZNF462, ZBTB38, UNC50, MST1, PPP1R9A, DCDC1, ALB, TMEM45A, ASCC3, HSBP1L1, SYNPO2, CYP4A22, DPYSL3, CHD9, RP1L1, PITRM1, BEST1, TDRD3, TMEM132B, CNBD2, SLC30A1, LIMCH1, CPEB4, PSG1, CD19, HHLA1, AQP4, FAM53A, PDCD11, CA8, TNFRSF6B, KCNA6, HHIPL1, MUC6, FRG2C, PTPRZ1, EXOG, PIK3CG, POU1F1, TRIM9, ATP1A2, CMTM3, SHOX2, RO60, SV2B, TBC1D26, ACTR3B, METRN, GATB, NUDT4, RYR1, CRPPA, NOC3L, DYRK2, ADGRE2, FAT3, B4GAT1, KYAT1, PCDHA12, TCTN3, IQSEC1, NBPF3, PPFIA2, DTL, ANO3, TP63, CEP128, ATG14, PICALM, SYNE2, GALNT8, SUCLG1, DPY19L2, ARHGDIB, SRRM1, ATM, SMOC2, EXOC3, ARHGEF10L, TMTC4, DNAH5, SLITRK1, UNKL, KIAA0408, FPGT-TNNI3K, TCEA3, SNX32, SYS1, POM121L12, SPOCK1, STAT5B, SPINK13, SH3PXD2A, MCM9, DDX11, PTCHD4, LRRC41, LNX2, CYP46A1, BCL11B, ARHGAP28, PYGL, PLEKHG4, SLCO4C1, DSP, STARD13, HAL, CCP110, KIF4B, MAN1B1, PRELP, ARL2, DCP2, NDE1, SPACA6, ZNF286A, PCM1, NRCAM, KCNE1, FKBP5, MN1, MIOS, SGSM2, EML6, POTEC, LYZL4, CLYBL, CAPZB, LILRA4, ERVV-1, ERN2, UNC93A, GGA1, FCHO1, SHANK3, SGIP1, PHKG1, MARVELD3, C6orf118, FIG4, OR4A5, CELF4, NPY2R, ACTR3C, DNMBP, GXYLT1, CFAP61, CHRM3, GARIN4, BCL11A, ADAMTS19, MDN1, MAT2A, SMYD5, DDX43, MBD1, RAD50, ACKR2, ARID3A, NAGK, TRIM51G, ZC3H12C, PMP2, MTCL3, ZNF385D, PEG10, PDE10A
Column: 41467_2017_2688_MOESM14_ESM.xls-d_WGS-Unnamed_1
Caption: cellular prevalences (formerly ‘cancer cell fractions’ (CCFs)) for estimations of (sub)clonal sizes (Supplementary Data **12**)  Supplementary Data 12

Genes (453): CCNK, HEXB, ZNF385D, CRISP1, TXNDC11, DSP, NLRC5, PATJ, POU1F1, KIAA0408, ARHGDIB, HHLA1, NBPF3, SHOX2, ARHGAP45, COP1, INTS11, TRPM7, ANKRD11, MAP3K3, HYAL4, MBD1, FBXO40, SPATS2, VSTM2A, LGR6, THSD4, MYH8, LRRTM4, NACA, PIK3CG, TANC1, SHANK3, SOX7, DCDC1, GORASP2, MDN1, CTNND2, COXFA4, MST1, GXYLT1, CYP46A1, STARD13, OPLAH, ROBO2, MAT2A, NRCAM, ARL2, GGA1, ZC3H7B, TRIM48, NDUFC2-KCTD14, CHST2, SPACA6, SLC30A1, CA8, FCHO1, GNB2, KCNE1, STAU2, UNKL, PDE1C, KIAA1549, STATH, SESTD1, ABCC6, SLCO4C1, DCP2, PSG7, ITFG1, SLC6A15, AQP4, NUDT4, DPYSL3, METRN, PPP1R9A, PLEKHD1, FPGT-TNNI3K, RBM25, PICALM, EXOC3, GGT1, RANBP2, CROCC, ZIC1, TMEM45A, HDC, EIF4A2, FOXD4, SULF2, ATAD3C, SGSM2, GATB, TP53TG3D, TTN, NOC3L, ALDH8A1, TNXB, TBC1D26, NOS1, TNFRSF6B, CUL9, ZNF462, APOL3, ZNF716, CACHD1, MAN1B1, GOLGA6L2, TRIM51G, LOC107984876, UNC93A, SPOCK1, ARID3A, STK25, ETAA1, UNC50, GCN1, SH3PXD2B, KIF4B, ZP2, RALGDS, ERVV-1, COL9A2, KRTAP1-1, CDC25A, IGSF8, STAT3, TNN, PDCD11, ZFR, MGST2, CAPZB, CCP110, BCL11B, GARIN4, SSU72L2, ZNF175, DTL, CRBN, KLF3, CCDC8, ROCK2, ARHGEF10L, SHC3, PLEC, EVA1C, IQCH, PNRC2, RAB37, SGIP1, IKBKB, PGR, SUCLG1, PCDHA12, COL14A1, MEIS1, METAP1D, GAL3ST1, POLA2, POM121L12, MYH6, PDE4A, DYNC1H1, TOM1L1, ADGRE2, RUFY4, ZNF471, NADSYN1, NDE1, DOK7, HCLS1, CSMD1, ACACB, ZNF99, ANKRD18A, PDCD7, LRRC41, FAM53A, SV2B, POSTN, NAGK, GNAQ, ATP1A2, PTPN23, PRRC2C, DACT2, ATG14, CDA, TBX3, RYR1, CFAP61, FBLN7, TACC2, CLYBL, CLDN19, ROBO1, CCDC85C, ADAMTS7, DDX11, SORBS1, NOVA1, GOLGA6B, ATM, MUC6, ABCA13, ZBTB38, CYP2C18, NPY2R, PCM1, RAD51B, MCM9, SGTA, KYAT1, BRF1, PDZD2, MUC19, WASHC2A, ZNF398, RFC4, CYP4A22, PLEKHH2, PRB3, DNAH5, PSD3, DDX43, HGSNAT, TRAPPC9, ZNF705A, PNPLA1, IFT56, NR2E3, VPS35L, FBXL17, ARAP3, CHD9, ERN2, HLA-F, GADL1, GNAL, DOCK5, CPEB4, CSMD3, PGAP4, RO60, FBXO43, IGFN1, SCHIP1, DPY19L2, RANBP17, PLCB1, SERINC5, PHKG1, ACO2, FOXJ1, ZNF595, LUZP2, ODAD2, ALB, ACTR3B, SHISA9, OC90, U2AF2, MARVELD3, MATR3, PTCHD4, CEP128, FAT3, BEST1, EXOG, RNF31, CNR2, MYLK2, PLEKHG4, LYZL4, FSTL4, COL16A1, ZNF285, CHAF1B, ADCY2, SYS1, SH3PXD2A, HSBP1L1, BCL11A, BCCIP, SCN1A, DMBT1, CNIH4, DTNA, C1QTNF8, ASH1L, LILRA4, MIOS, OR4A5, TBC1D7, SNX32, HHIPL1, COL5A1, PYGL, EPM2AIP1, ENTREP1, FRG2C, TMEM67, EML6, HAL, KCNE4, ANO3, PEX5L, TMTC4, CELF4, CPNE3, TRIM9, SYNPO2, SPECC1, ADGRD2, ASCC3, NYAP2, GRIK2, PPFIA2, TCTN3, LNPK, SRRM1, AKT2, TGM4, TENM2, TRPM1, TMEM132B, STARD5, KRTAP10-7, MCOLN3, DNMBP, STX2, KMT2C, PREX2, MYBPC3, USH2A, PTPN2, IRF9, ZNF286A, PARD3B, DAB2, GULP1, ATP8B4, C6orf118, CDK7, ANO8, MROH5, TPH1, MUC2, SMOC2, MUC4, CADPS2, ARHGAP1, CR2, CD19, PCDHB6, STAT5B, PITRM1, PIP, SOX4, NAA15, PEG10, TDRD3, CCDC141, CNTN6, PTPRZ1, RBPMS, DYRK2, PSG1, WDR47, MN1, ANK1, DIP2A, C2CD5, NDUFC2, LLGL1, SYNE2, CNBD2, ZNF652, AKT1S1, TMEM163, CGRRF1, AQP9, HBG2, PCSK9, GNAS, GALNT8, PDE10A, IER2, SLITRK1, AQP5, PDS5B, IQSEC1, FERMT1, FOXP1, VWA5B2, FKBP5, SMYD5, GLRB, NBPF12, ESCO1, FAM168B, CMTM3, RGSL1, KCNA6, DHFR, PMM2, RP1L1, LNX2, ARHGAP28, NUAK1, PRELP, POTEC, ZNF37A, GLRX, RAD50, ABHD17A, ANXA1, SRGAP1, CRPPA, TP63, ZNF148, SPINK13, TREML2, SNX15, LIMCH1, MEIG1, TCEA3, RIMS2, ACTR3C, CDC123, MRPL21, CHRM3, CDK5RAP2, RASSF5, FIG4, PMP2, TICAM2, ADAMTS19, CDH18, MTCL3, YIPF4, ADGRF3, SAXO1, GABRG3, RSPO2, ZC3H12C, PXDN, APP, CHCHD5, LMO4, TMEM74, IGSF9, DTX2
Column: 41467_2017_2688_MOESM14_ESM.xls-d_WGS-Unnamed_2
Caption: cellular prevalences (formerly ‘cancer cell fractions’ (CCFs)) for estimations of (sub)clonal sizes (Supplementary Data **12**)  Supplementary Data 12

Genes (515): LINS1, FCER1G, MORC2, CALM1, ANKDD1A, PLCH2, ZMAT3, MAP3K4, PDSS2, CXCR5, SIRPG, HLA-DRB1, INSIG1, PTGER2, VPS36, SLC46A3, SSH2, TULP4, FGFBP2, MICU1, IFNG, STRAP, CD151, JAZF1, NCKAP1L, PPP6R3, CACNA1I, BCLAF1, CYB561D2, NET1, OAF, GNG11, NFKBIA, PRKCE, PIWIL2, RTN1, OR51G2, ACACB, TMSB10, EPHB6, G3BP1, ACSL5, FAM133B, TMEM170A, USP42, ST8SIA1, ZNF365, PPM1A, PRF1, SLC25A44, IQCC, LY9, POLB, PTGR3, PRMT9, RRP12, SMAP1, AZIN1, ZNF831, YWHAB, BAG4, RUFY1, MMP28, MED13, ISM2, PDE6D, HEATR5B, CNST, IDS, DEXI, TRIM22, BCL2, PIGU, PIGA, RGS18, SERPINA1, PPM1B, FIG4, AHR, KLRD1, SLC25A42, CPA5, DNAJB11, ORC3, PDZK1IP1, AK3, HMGCS1, ADGRG5, AARS1, PTPRM, CD84, ATF6, ACRBP, BUD31, GABARAPL1, SPATA2, PHLDA1, LAIR2, S1PR5, FCRL6, FNDC9, HLA-DRB4, EBLN2, TNFRSF4, GNLY, PABPC1, HMOX1, CCL17, TMEM88, PRR7, PDCD1, STK17B, ELP4, ARID1B, FBXO32, C1QL4, SPTSSA, RAE1, NPTX1, CASP6, PYM1, MATR3, NSF, EOMES, STX6, FOXN3, PFKP, SIPA1, UBE2A, CMTM4, CCSER2, ITM2C, KCNIP2, PNMA3, NECAP2, UBE2L3, PTCRA, HLA-DRB5, IFI27L2, THAP11, TTN, PF4V1, IFI16, SON, GP6, CDK11A, AKAP7, SAMD14, CDK6, GZMH, CALM3, LY96, PUM2, HPF1, IPCEF1, ADGRG1, IRF2BPL, PTGDR, ELF2, ELAPOR1, FXR1, FHL1, ECHDC1, MAFF, SNAP23, HADH, RPS4Y2, MBP, N4BP2L2, SDHC, NIBAN1, ZC3H12A, LAG3, LRRN3, CD81, EGR1, PDHB, ARHGEF4, ZFY, CD14, CENPK, SYTL2, ZNF683, KIFC3, UBE2D2, DUSP8, FAM184A, ARHGEF7, GPBAR1, CMTM8, CTDSP2, ITPKB, CLEC7A, SH3BGRL2, USP30, RIC3, CDK19, LIMA1, C1orf115, DACT1, SDF2, PRDX6, SLC25A36, NLRP2, GOLPH3, MARCHF5, YME1L1, RIMBP3B, SLC16A10, KIR3DL1, PPBP, LBR, MICU3, PLAAT3, CCL28, RGPD1, MED26, ST3GAL1, CD83, SLC7A7, PGM2L1, PARP1, RAD23B, ATXN1, ADAM10, SMAP2, RLF, CEP85L, GCAT, APOBEC3G, KRT1, REL, LTK, CAVIN2, BAZ1A, ANXA2, AKAP11, SLC35D3, ING2, TRAK1, POMGNT2, SYAP1, MAN2A1, RAB10, PPP6R2, FOSL2, JUNB, IL23A, NDUFAF6, NRCAM, HLA-DPB1, DKK3, RCE1, HMGCR, CRTC1, PYHIN1, JADE1, VPS13B, TNFAIP8, PJA1, TMED10, SLC35C1, TSPAN5, ZCCHC8, SPMIP8, SEC14L5, TUBB1, CD93, ZNF75D, YTHDC1, KCTD4, PIGN, NLRP3, PABPC3, RALBP1, TBC1D7, FAM120B, PIM3, NMUR1, MFSD6, ANKRD55, NANS, PAK2, LST1, NUP50, LRRC37B, RGPD2, MKNK2, PHACTR2, MAN1C1, MCPH1, RHOC, SH2D1A, GPX1, BIRC3, RAB2A, UTY, TRAT1, ZC3H4, DNAJB14, UGP2, TIMM23, TMC8, ZC3HAV1, FCRL3, HDDC2, ADTRP, RAB7A, COA3, MTERF3, TREM1, RAB29, ADM5, CFD, STAT1, ASF1A, MB21D2, BCL7B, THUMPD2, FAM241A, RGL2, RETREG1, NRGN, HLA-DOA, ADORA2B, ANKRD36C, F13A1, OSTM1, AK2, ANKRD36B, TMEM71, ASCC3, NR3C2, PRAG1, PBX4, HIVEP2, ZNF559, ARMCX2, RIT1, GPA33, ARIH1, TSPAN17, SLC3A2, CLK1, SLAMF6, ITGB1, LBH, FCER1A, GP9, DCAF7, WHAMM, CYB5B, AFF3, UBAP1, KLRF1, PSEN1, RABEP1, THEM4, MARCHF4, C19orf12, PXYLP1, CD53, HOPX, IL2RB, NIN, LPAR5, MAPK13, IFIT3, CWC25, ATG14, ITPRIP, ITGA2B, KMT2E, MUC1, FLT4, MYBL1, MT1E, SUPT20H, XRN2, CLEC1B, PSD4, MBNL1, TOR1AIP1, TARP, GGT7, CD40LG, JADE2, PI3, RBPMS2, SAMD3, RAB11FIP5, CCR7, ELP3, CNTNAP3, SPTY2D1, ISG15, HCLS1, DUSP6, MAP6D1, ANXA5, GZMK, ETF1, CHMP7, NDUFB1, PARVG, CABP5, PAK1IP1, CHN1, ABCC3, MFF, ALDH6A1, EMP1, BACH2, SKP1, TSPYL2, PDCD2, GCSAM, ERF, PKNOX1, CX3CR1, BEND2, ANO6, EIF1AY, TPST2, CDR2, GLS, N4BP2L1, NEDD9, CHURC1, KMT5A, ICAM2, PTPN20, RASAL3, KCNN4, MCAT, CTLA4, ADNP2, UBE2D3, COL18A1, MYADM, CPNE1, DDX11, TAP2, SGPP2, CELF2, FAM43A, PPP3CC, NPR2, PIM1, UST, SPOCD1, APOBEC3H, USP9Y, ZNF404, RHOU, FBP1, ITPR1, ADM, HES4, BICRAL, FYN, DNASE1L3, CREBL2, KDM5D, TPR, PDCD6IP, ITGB3, CMTM5, CCNT1, PIAS2, HCST, ARSA, KRT72, SAMD9, ENY2, RTL8C, KLRC1, CEP68, KRT73, TREML1, TASOR, PPP1R21, IFI30, GUCY1A1, HROB, ZNF792, TLN1, SNX17, IL16, ASNS, SYNRG, PSKH2, TNFSF8, CYP2E1, HSPA1A, MAGED1, CNIH1, RPS4Y1, ACTA2, ROGDI, TSPAN11, SIDT1, LEPROTL1, CLBA1, CD69, UBE2H, TNF, CD160, UBA5, ASB1, ZHX2, LRRC57, POLA1, IQGAP1, TSC22D1
Column: 41467_2017_2688_MOESM18_ESM.xlsx-a_t1_vs_ctrl_p_0_05_fc_2-Supplementary_Dataset_16_Differentially_expressed_genes_in_sequential_T-PLL_samples
Caption: polypeptide strand show clustering in the FAT (21/67 (31%) total mutations) and PI3K (11/67 (**16**)  Supplementary Data 16

Genes (477): USP30, TRAK1, PTGDR, RTL8C, ANO6, HMOX1, RHOC, UST, THEM4, ST8SIA1, ITGB3, JADE1, PRMT9, TASOR, PIGN, NDUFB1, SPMIP8, PTGER2, ADAM10, ARIH1, PPP6R3, ADGRG1, ENY2, TREML1, FCER1G, TNFSF8, FCRL6, GGT7, BACH2, MRFAP1L2, GPBAR1, GP6, PFKP, PPP1R21, SYTL2, UBA5, ZC3H4, ASF1A, ZNF75D, TSC22D1, AZIN1, BCL2, ASCC3, C1orf115, RIC3, ZNF792, CD83, LY9, CLBA1, KIFC3, ITM2C, APOBEC3H, FYN, TNF, YTHDC1, UBE2D3, KLRD1, RUFY1, PRDX6, DKK3, POLA1, NMUR1, ZNF404, ITPRIP, COL18A1, MICU1, AKAP7, CCR7, CD81, SYAP1, MORC2, PARVG, TMC8, BIRC3, ANXA2, TULP4, ING2, ITPR1, MBP, PDHB, BAZ1A, ETF1, PIGU, DACT1, LIMA1, PABPC1, FGFBP2, RTP5, MT1E, USP9Y, SLC7A7, ARMCX2, ACSL5, LST1, NLRP3, FNDC9, CFD, PABPC3, CHN1, NFKBIA, MKNK2, BICRAL, RETREG1, RABEP1, SAMD9, HADH, AK3, CHMP7, ADGRG5, MAFF, RAD23B, IDS, ANKRD55, CMTM4, PTPN20, NCKAP1L, BEND2, C19orf12, SMAP2, PGM2L1, DEXI, PIGA, ERF, CX3CR1, LAG3, ALDH6A1, DNASE1L3, ACACB, KDM5D, MARCHF5, RAB10, ANKRD36B, RASAL3, FOSL2, RGL2, ANKRD36C, USP42, RIT1, KRT1, NET1, TSPAN11, HSPA1A, BAG4, CYB561D2, SLAMF6, KRT72, CLEC1B, KRT73, COA3, NPTX1, UGP2, SLC25A44, GNLY, N4BP2L1, ANXA5, SAMD14, IL2RB, NIBAN1, ZHX2, GP9, EPHB6, PPP3CC, STRAP, TSPAN5, PXYLP1, IL16, CNST, ZFY, GNG11, ARHGEF7, SLC25A42, IRF2BPL, PPM1A, CDK6, IPCEF1, G3BP1, KLRC1, CD151, LRRC37B, KMT2E, LTK, ECHDC1, MAGED1, TMSB10, NRCAM, GZMK, TSPAN17, AK2, C1QL4, TTN, ATF6, PKNOX1, FAM43A, HEATR5B, HLA-DRB1, TAP2, FOXN3, KIR3DL1, MAPK13, NPR2, CD14, ICAM2, DNAJB11, PIAS2, ELF2, BCLAF1, CALM3, IQCC, ASNS, LEPROTL1, HDDC2, ZNF559, PIM3, PTCRA, CTLA4, STAT1, CASP6, DDX11, CHURC1, PPM1B, ORC3, MUC1, JUNB, MAP3K4, TNFRSF4, FAM120B, AFF3, SSH2, LAIR2, PDSS2, CCNT1, UBE2A, CDK11A, CDR2, UBE2H, FLT4, FCER1A, ELP3, KCNN4, PRF1, PAK2, ZMAT3, MAN1C1, GZMH, CABP5, CPNE1, SPTSSA, LRRC57, GUCY1A1, ATG14, DCAF7, CD40LG, SPATA2, BCL7B, CREBL2, MATR3, MICU3, SH3BGRL2, NEDD9, CD53, TRIM22, SDF2, NLRP2, BUD31, PNMA3, SNAP23, ARSA, AARS1, ZC3H12A, ZCCHC8, CEP85L, ASB1, CENPK, PSKH2, THUMPD2, JADE2, ZNF365, ITPKB, KCTD4, RCE1, ARHGEF4, CCL17, STX6, PDCD2, PDE6D, MBNL1, CTDSP2, JAZF1, INSIG1, THAP11, APOBEC3G, ITGA2B, SERPINA1, PSEN1, PIM1, TSPYL2, CD160, EGR1, EBLN2, HLA-DRB5, GPA33, CRTC1, PAK1IP1, LINS1, TMEM170A, ROGDI, RAE1, MAN2A1, EMP1, CCL28, IFIT3, RRP12, AHR, GABARAPL1, FAM241A, ANKDD1A, PYHIN1, FBP1, SPTY2D1, ISG15, CXCR5, PDZK1IP1, PHLDA1, FXR1, HOPX, NIN, ZNF683, STK17B, UBAP1, AKAP11, GCAT, TPR, CNIH1, PDCD6IP, RAB11FIP5, SIPA1, ZNF831, HPF1, UTY, NDUFAF6, OSTM1, LRRN3, SON, ADM5, SGPP2, PHACTR2, REL, ACTA2, SELENOM, IFNG, TMED10, KCNIP2, NANS, CAVIN2, HCLS1, FHL1, SMAP1, TUBB1, CEP68, UBE2D2, EIF1AY, NRGN, TOR1AIP1, SLC35D3, ELP4, ADTRP, GCSAM, RALBP1, VPS13B, SLC25A36, ELAPOR1, HLA-DOA, WHAMM, PIWIL2, IFI27L2, HMGCS1, SLC3A2, RTN1, POLB, MED26, SIRPG, CACNA1I, KMT5A, RLF, HLA-DPB1, CLK1, YWHAB, FCRL3, IQGAP1, OR51G2, PLCH2, PPBP, SLC16A10, ST3GAL1, S1PR5, PLAAT3, PF4V1, LY96, FAM133B, SAMD3, RPS4Y1, SH2D1A, ADM, CLEC7A, RGS18, LPAR5, RBPMS2, FIG4, CMTM8, FBXO32, VPS36, MYADM, SEC14L5, NSF, PRKCE, SNX17, PBX4, LBR, TRAT1, DUSP8, RAB29, TLN1, SLC46A3, IFI16, SPOCD1, ZC3HAV1, MARCHF4, TMEM71, ARID1B, CNTNAP3, CYP2E1, MAP6D1, ATXN1, PPP6R2, MCAT, RAB2A, EOMES, FAM184A, F13A1, ADNP2, DNAJB14, TNFAIP8, PYM1, PSD4, ISM2, OAF, MCPH1, CALM1, ACRBP, GOLPH3, ADORA2B, HROB, CMTM5, SLC35C1, CDK19, NECAP2, XRN2, HES4, HIVEP2, KLRF1, MTERF3, HCST, GLS, CD69, PUM2, PRR7, DUSP6, SUPT20H, PJA1, POMGNT2, RAB7A, CD84, SIDT1, TPST2, TREM1, PI3, CELF2
Column: 41467_2017_2688_MOESM18_ESM.xlsx-a_t1_vs_ctrl_p_0_05_fc_2-Unnamed_7
Caption: polypeptide strand show clustering in the FAT (21/67 (31%) total mutations) and PI3K (11/67 (**16**)  Supplementary Data 16

Genes (471): ZNF146, RACGAP1, SEC62, VCPKMT, DLGAP5, DDIT3, VSIG2, AGPAT5, HILPDA, TCTN3, PDZD4, DCAF7, ADRB2, ITK, EPHX2, RBBP6, ZEB2, PWWP2B, ACRBP, ATXN2L, KIF12, RGPD1, C19orf12, LILRA2, PXYLP1, ACSL5, UPF2, NAMPT, ATG2A, SUPT16H, ITGB3, AHSP, TTC38, MRFAP1L1, CCL20, IL2RB, CNOT7, GIMAP2, ASGR1, PHF23, PRMT9, F13A1, CYFIP1, IL23A, HOMER2, BCL2, CKS2, PRDM1, CSF3R, PRRG2, YARS2, LAMP2, POLB, TOX2, GALC, KPNA2, H3C7, FAM53B, COA3, ZNF75D, TXNIP, IL12A, GABBR1, ANKRD55, CHN1, TNFSF4, ATF3, SERPINE2, ZNF680, TMEM158, GIMAP8, LILRB2, SERPINA1, EFHC2, DHX57, LY6E, PF4V1, AIRE, CEACAM8, GNG2, CLEC1B, PDE4D, ZNF101, EOGT, SLC25A36, S1PR1, LILRB3, CPSF2, CARNS1, ZNF185, MAP3K2, TREM1, ATP6V0E1, REG4, PIK3CG, CHSY1, IL18RAP, HPS3, LBH, CFD, IL16, CTTN, PLPP1, TSPAN33, CR1, CWC25, GZMK, WBP1L, FAM89A, TRAF3IP2, H2AC20, MESP1, SLC4A1, JAK1, HCST, YBX3, LDLRAD4, VAPA, RIMS3, ICA1, ID3, H1-2, BEX1, MYLK, DNAJA1, HAMP, HBA1, DENND11, PPIL2, PTPRM, MARCHF2, MYB, PTGS1, FAM53C, ACER3, SLC9A1, DPPA4, FNTB, DCUN1D1, H2BC5, ITGA2B, FYN, ZNF627, DNAJB14, NDUFS6, RUNX1, PPP1R18, CSE1L, SPINK2, FYB1, SLC11A1, GIMAP6, ZNF792, CCR9, ABCC3, BRWD1, TUBB1, TSC22D1, VAV3, C12orf75, ZNF593, NCK2, FAM181B, RGS18, SEC14L5, GIMAP5, PLAAT3, SLC26A11, APOBEC3G, MAN2A1, H2AC18, TMED10, FCRL3, CHN2, SPRY1, LPAR5, SLC2A8, HES5, ZNF441, CYP27A1, INF2, TSPAN9, NRCAM, BAZ1A, PPP3CC, LILRA5, SLC25A43, MB21D2, RETREG1, TOP2A, TMX4, FGFR1OP2, SLAMF6, CLCF1, AIG1, SYTL2, ADAM10, ST8SIA1, PTPN13, CDC14A, CTLA4, ADGRL1, SIK1, KRTDAP, DMRT2, SMOX, PRKAR1A, YTHDC1, INKA1, ATXN1, KBTBD11, SCD5, MSC, MXRA7, LCK, MMP28, MBP, EVI2B, IL1RN, TK1, HMGCS1, NPTN, NETO2, ALPL, CBX2, FCGR2A, CACNA1H, SLCO3A1, TBC1D4, ITPRIP, NR3C2, UBASH3A, RENBP, ARL6IP5, TICAM2, TOGARAM2, L3MBTL3, KIF16B, GP9, CXCR6, SEL1L3, DDX21, KISS1R, PRR5L, BCOR, HMGN4, BNIP1, GRAMD2B, PPM1B, LRRN3, ANKRD20A1, CDK11A, TSPAN5, SLA, HLA-DOA, S100Z, REEP5, DGAT1, PJA1, CD79A, LAG3, PILRA, SYTL3, ZW10, KIR2DL3, CD9, TIGIT, METTL13, ZNF683, ATG4A, CX3CR1, UBE2H, FCRL6, FHL1, KRTAP5-3, CENPK, CAMTA1, LINS1, GIMAP4, SFXN1, WDR7, BACH2, SIRPG, MAP6D1, MTSS1, RADX, WFS1, TRA2A, ZCCHC17, WNT7A, KIR2DL4, PPP1R14B, KIAA1671, ASF1A, TENT5C, DLAT, CAVIN2, ETF1, PKD2, FBXO34, MAP3K7CL, UBASH3B, CPA5, SCGB1C1, NPAT, CD44, USP42, GNG11, LGALSL, C14orf132, AK5, CTDSPL, CXCR4, CNRIP1, KRT1, PTGER2, UGT2B17, INTS9, TMEM238, ARAP1, OAS2, TSPAN19, CCL5, BMP6, SON, MS4A6A, PDLIM1, OLFM4, B4GALT5, SPOCD1, ENC1, KMT2E, MFAP3L, COX6A2, NUAK1, F2R, TSPYL5, PDRG1, ABCC4, VWF, PHACTR2, TYROBP, PDE4B, CACNA1I, VCL, TACSTD2, NFKBIB, MFSD6, HBA2, NDN, SYNE3, SOX8, NFE2L2, TTN, CYB561, NT5E, KRT73, PRAG1, CD14, PAM, CDC14B, ARHGEF3, TYRO3, DUSP16, RBL1, RRAS2, FCER1A, XRCC5, BAG4, ALOX12, SMAD3, CTNNA1, TNFRSF1B, CD151, SEPTIN5, LNPEP, CORO1B, BUB3, CD160, GRIP1, KLF6, WHAMM, ENDOD1, LRFN3, AFAP1L2, TSPYL4, HLA-DPB1, UBE2E2, PRDX6, CDC20, KLHL35, HNRNPC, TMX1, PPP1R15A, CFAP20, M6PR, CSDE1, PCED1B, SSH2, SLC40A1, LMTK2, FCN1, SPCS3, CXCL5, SIAH1, CEP15, NRGN, IFRD1, PPBP, LYAR, ZNF529, DUS3L, LTF, IL26, CBL, LST1, NCALD, SLC8A3, LEPROTL1, RAP2A, UBE2A, FBLN2, ABTB3, PDE4C, ETS1, ZNF821, CRLF3, CELA1, C12orf42, PLEK, TOP1MT, EFHD1, SSBP4, ZNF404, PPP6R2, IL17RB, RCE1, FRS2, CA2, IFTAP, PRSS23, VCAN, CSTF1, SDHD, THEMIS, ZFP36L2, RILPL1, SMAP2, PALLD, ZNF721, AKAP19, ZBTB16, TBCD, TPM1, HPGD, SSR1, SAMSN1, DAB2, TIGAR, ESX1, TMEM140, RAB33A, KLRD1, NRIP1, GLCCI1, NAIP, SAMD9, AIF1, KRT72, SLC25A24, GAB2
Column: 41467_2017_2688_MOESM18_ESM.xlsx-b_t2_vs_ctrl_p_0_05_fc_2-Supplementary_Dataset_16_Differentially_expressed_genes_in_sequential_T-PLL_samples
Caption: polypeptide strand show clustering in the FAT (21/67 (31%) total mutations) and PI3K (11/67 (**16**)  Supplementary Data 16

Genes (430): CDK11A, TSPAN33, TMX1, CD14, SOX8, H2BC4, DLGAP5, SLC11A1, IL16, HMGCS1, CSDE1, TRA2A, LILRB2, SLC25A24, NRIP1, FCRL6, NAIP, FBLN2, CACNA1H, PILRA, FGFR1OP2, CSE1L, RADX, MAP6D1, EFHC2, CD79A, OLFM4, ANKRD55, CLCF1, RGS18, PDE4C, ZNF821, AGPAT5, BUB3, LNPEP, SSR1, REEP5, HPS3, ICA1, SEC14L5, DMRT2, TMED10, CDC14B, PLEK, CD160, ARAP1, SPCS3, CENPK, NUAK1, ZEB2, SIRPG, RCE1, MYLK, BCL2, ACSL5, WNT7A, TPM1, CPSF2, SPRY1, TIGAR, IL1RN, METTL13, KISS1R, CYB561, MRFAP1L2, CARNS1, WBP1L, SLC9A1, ZNF146, MAP3K7CL, MFSD6, IL2RB, FAM181B, GABBR1, DAB2, VWF, SYTL2, HLA-DOA, ZNF185, HAMP, IFTAP, PWWP2B, SCGB1C1, PTGER2, MSC, ZNF441, SYTL3, TMX4, CFAP20, CX3CR1, RUNX1, APOBEC3G, MRFAP1L1, PPP1R18, CTLA4, ZNF404, SCD5, FRS2, RACGAP1, PRDX6, LEPROTL1, TNFRSF1B, CD9, ACRBP, GRAMD2B, ETS1, KRT1, TBCD, UPF2, SLC25A36, BRWD1, YARS2, FHL1, EFHD1, NFKBIB, DCUN1D1, F2R, CD44, CSTF1, CTTN, MYB, ABCC4, ZNF593, KLRD1, CHN1, NPAT, F13A1, XRCC5, AHSP, CFD, NETO2, ATG2A, ZNF627, TSPAN5, PDRG1, CR1, SEL1L3, VAPA, DPPA4, LPAR5, GNG2, KRT73, AK5, DDX21, GIMAP2, CEACAM8, KBTBD11, FCGR2A, PDE4D, THEMIS, GP9, PRSS23, LRRN3, NCALD, TSC22D1, ST8SIA1, RBL1, FAM53C, C12orf42, KIF16B, LAMP2, PPP1R14B, SON, CBX2, SPOCD1, NCK2, TYRO3, LY6E, KMT2E, ZFP36L2, CXCR6, TACSTD2, S100Z, PPP6R2, TK1, RIMS3, TIGIT, NR3C2, SDHD, NDN, C19orf12, CEP15, ASGR1, DCAF7, IL12A, DHX57, PJA1, RAP2A, ABTB3, PPIL2, PCED1B, TOP2A, BMP6, L3MBTL3, PPBP, ZNF683, RRAS2, KRT72, PPP3CC, PDZD4, MAN2A1, ADAM10, CDC20, ALPL, ZNF792, NFE2L2, KIAA1671, DENND11, RAB33A, INTS9, GIMAP8, YBX3, CBL, VCL, CXCR4, TOX2, WDR7, MTSS1, CDC14A, DLAT, PPM1B, HLA-DPB1, FCN1, ITK, KLF6, SERPINA1, VSIG2, ZNF721, BACH2, TSPAN9, LMTK2, UGT2B17, MXRA7, CSF3R, IL17RB, AFAP1L2, FYN, CCL20, RILPL1, GALC, HPGD, TBC1D4, NRCAM, HES5, SFXN1, SERPINE2, CYP27A1, UBE2A, ZBTB16, CKS2, ATXN1, SAMD9, VCAN, GLCCI1, CD151, FAM53B, CAMTA1, CHSY1, SLC2A8, NRGN, SUPT16H, COA3, PLAAT3, HILPDA, CAVIN2, PRR5L, FCER1A, TTC38, EVI2B, TSPYL5, LAG3, ZCCHC17, KIF12, SIAH1, BCOR, SSH2, POLB, ACER3, AKAP19, SLC26A11, SLCO3A1, MS4A6A, DNAJA1, RETREG1, KRTDAP, AIG1, ZNF75D, RBBP6, VCPKMT, SLC40A1, CELA1, LDLRAD4, ITGA2B, CRLF3, MARCHF2, SLC25A43, ARHGEF3, PLPP1, SEC62, M6PR, ZNF101, WFS1, TTN, GAB2, UBASH3A, BEX1, PHF23, MAP3K2, VAV3, TOP1MT, TMEM140, ATXN2L, MESP1, TNFSF4, ZNF529, HMGN4, C14orf132, HNRNPC, TCTN3, HCST, PRRG2, ADRB2, LCK, INKA1, ZW10, FCRL3, NAMPT, TYROBP, PRKAR1A, PPP1R15A, PRMT9, PAM, UBE2H, MFAP3L, TSPAN19, GRIP1, PKD2, PHACTR2, SMAD3, CTDSPL, LILRA5, REG4, LILRA2, SAMSN1, AIRE, UBE2E2, SMOX, BAZ1A, LGALSL, LST1, TREM1, ESX1, PIK3CG, NPTN, SMAP2, ASF1A, LTF, YTHDC1, ATP6V0E1, LINS1, CLEC1B, SLAMF6, BNIP1, CACNA1I, AIF1, LYAR, ZNF680, CA2, INF2, OAS2, GIMAP6, GNG11, PTPN13, UBASH3B, BAG4, FYB1, GIMAP4, ITGB3, ID3, SSBP4, EPHX2, DUSP16, PDE4B, CTNNA1, KLHL35, SIK1, GIMAP5, USP42, PALLD, JAK1, NT5E, IL18RAP, IFRD1, SLC8A3, HOMER2, H1-2, MBP, COX6A2, RTP5, ITPRIP, H2BC5, DUS3L, CXCL5, IL26, ALOX12, PRDM1, C12orf75, ARL6IP5, SLA, PTGS1, TMEM238, GZMK, B4GALT5, ATF3, DDIT3, TUBB1, SELENOM, PDLIM1, TRAF3IP2, KRTAP5-3, TENT5C, WHAMM, PXYLP1, EOGT, PF4V1, LRFN3, KIR2DL3, TSPYL4, CCR9, FBXO34
Column: 41467_2017_2688_MOESM18_ESM.xlsx-b_t2_vs_ctrl_p_0_05_fc_2-Unnamed_7
Caption: polypeptide strand show clustering in the FAT (21/67 (31%) total mutations) and PI3K (11/67 (**16**)  Supplementary Data 16

Genes (135): PI3, NANS, ING2, KMT5A, CLK1, MKNK2, INSIG1, C1orf115, HSPA1A, PPM1A, MYADM, FAM133B, NLRP2, REL, UBE2D2, ARIH1, IRF2BPL, MUC1, UPP1, SLC7A7, UBAP1, MED26, ATG14, ROGDI, ANKRD36B, TSPYL2, ARHGEF7, TNF, RLF, FBP1, TMEM170A, LRRC57, ERF, MAFF, STRAP, SLC3A2, PHLDA1, CD93, STK17B, TIMM23, PSEN1, TOR1AIP1, MARCHF5, LBR, ZCCHC8, MED13, BUD31, IFIT3, ENY2, FXR1, VPS13B, ANKRD36C, RGPD2, CCNT1, UBE2D3, FAM43A, RHOU, NLRP3, HMOX1, CLEC7A, IQCC, LRRC37B, NDUFAF6, MATR3, JADE1, DUSP8, OAF, BCL7B, SPATA2, THUMPD2, NUP50, USP30, EBLN2, ARHGEF4, DDX11, PABPC3, HES4, TBC1D7, CMTM4, SDF2, FCER1G, RIT1, BCLAF1, ITM2C, PIGA, ADM, FOSL2, EMP1, MTERF3, GABARAPL1, POMGNT2, EGR1, PRR7, UBE2L3, AHR, ZC3HAV1, GPBAR1, RAD23B, SKP1, PABPC1, CELF2, CD83, RRP12, SLC25A44, AZIN1, CLBA1, HMGCR, ADM5, PBX4, TMEM88, SYAP1, PIM3, BIRC3, NFKBIA, ELF2, ADORA2B, ANKDD1A, RAE1, GCAT, CCL28, HROB, PAK1IP1, ADNP2, ISG15, DNAJB11, DUSP6, ZC3H12A, IFI30, RAB2A, NET1, MCAT, SPTY2D1, PIAS2, CNTNAP3, IDS
Column: 41467_2017_2688_MOESM18_ESM.xlsx-c_overlap_early_late-Supplementary_Dataset_16_Differentially_expressed_genes_in_sequential_T-PLL_samples
Caption: polypeptide strand show clustering in the FAT (21/67 (31%) total mutations) and PI3K (11/67 (**16**)  Supplementary Data 16

Genes (25): USP42, CDK11A, WHAMM, CD14, CFD, PRMT9, DNAJB14, YTHDC1, PPM1B, HMGCS1, PPP6R2, SLC25A36, KMT2E, RGPD1, TREM1, LST1, ETF1, POLB, CWC25, SERPINA1, UBE2H, RCE1, UBE2A, BAG4, ITPRIP
Column: 41467_2017_2688_MOESM18_ESM.xlsx-c_overlap_early_late-Unnamed_1
Caption: polypeptide strand show clustering in the FAT (21/67 (31%) total mutations) and PI3K (11/67 (**16**)  Supplementary Data 16

Genes (104): NAMPT, LILRA5, CD44, BNIP1, FAM53B, VCAN, MAP3K2, ANKRD20A1, KPNA2, RENBP, IFRD1, ADGRL1, CKS2, ZNF593, PDRG1, TMEM238, GAB2, IL26, H1-2, S100Z, LILRB3, CSE1L, IL1RN, PILRA, PRRG2, PDZD4, H2BC5, CYB561, SLC4A1, ZNF529, AIF1, KLHL35, ZBTB16, TRA2A, LILRB2, FAM181B, CD79A, LILRA2, DDIT3, KISS1R, SLC25A24, CR1, RADX, KLF6, DNAJA1, H2AC18, DUS3L, HAMP, CDC14A, PWWP2B, TYRO3, CSF3R, SLCO3A1, ATG2A, FAM53C, LY6E, HILPDA, HBA1, GRIP1, EFHC2, DHX57, MS4A6A, SIAH1, FCGR2A, RILPL1, CSDE1, ALPL, NFKBIB, AHSP, PPP1R14B, DGAT1, AK5, TBCD, DMRT2, TIGAR, TYROBP, FCN1, LMTK2, ATXN2L, HBA2, ASGR1, CORO1B, MTSS1, NAIP, LCK, SLC11A1, CFAP20, RBBP6, UPF2, YARS2, WNT7A, ID3, ATF3, CYP27A1, PPP1R15A, SIK1, HES5, DDX21, YBX3, GABBR1, CARNS1, H2AC20, INF2, SSBP4
Column: 41467_2017_2688_MOESM18_ESM.xlsx-c_overlap_early_late-Unnamed_2
Caption: polypeptide strand show clustering in the FAT (21/67 (31%) total mutations) and PI3K (11/67 (**16**)  Supplementary Data 16

Genes (264): ACTA2, SAMD3, CDR2, ZFY, RGL2, RASAL3, PPP1R21, NCKAP1L, SUPT20H, PIGN, CD69, ATF6, PTPN20, TNFSF8, UBA5, PLCH2, IQGAP1, SLC25A42, NPR2, ST3GAL1, JAZF1, ISM2, NMUR1, FIG4, MICU1, ASNS, PYHIN1, KLRC1, NIN, HPF1, JUNB, MCPH1, TARP, PGM2L1, NPTX1, ZC3H4, CXCR5, GLS, NEDD9, HOPX, ADGRG5, ITPKB, THAP11, CCR7, FOXN3, HLA-DRB5, MT1E, SPMIP8, PTGR3, RIMBP3B, GOLPH3, KIR3DL1, KCTD4, ASCC3, ZHX2, HLA-DRB1, BICRAL, FGFBP2, PIGU, SAMD14, PRF1, CREBL2, ARSA, LY9, RHOC, PDCD6IP, ZMAT3, SPTSSA, TMSB10, RAB7A, PAK2, NDUFB1, HLA-DRB4, USP9Y, PARP1, MYBL1, SH2D1A, SLC16A10, RIC3, GZMH, ELP4, BEND2, ELAPOR1, THEM4, COL18A1, CHMP7, VPS36, RTN1, MBNL1, CYB5B, LIMA1, KCNN4, CCL17, DNASE1L3, PDZK1IP1, ICAM2, ELP3, AK2, AFF3, PUM2, ADTRP, PYM1, CDK6, PDCD1, PDSS2, TRAK1, HIVEP2, PTGDR, MICU3, KLRF1, TSPAN11, SIPA1, UGP2, ADGRG1, ASB1, RBPMS2, OSTM1, CCSER2, GNLY, PRKCE, TPR, TRAT1, APOBEC3H, CPNE1, STX6, RUFY1, STAT1, RAB11FIP5, MAP3K4, MAGED1, KIFC3, IFI16, CHURC1, XRN2, N4BP2L2, JADE2, GCSAM, ACACB, TPST2, SH3BGRL2, GPA33, SLC46A3, NIBAN1, CDK19, N4BP2L1, IFNG, TMC8, CASP6, RTL8C, SIDT1, ECHDC1, ARMCX2, PDCD2, AKAP11, SNX17, ZNF831, ORC3, YWHAB, PNMA3, FLT4, PSKH2, CABP5, SLC35D3, NECAP2, SMAP1, CMTM5, RAB29, TNFRSF4, ANXA2, CNST, RALBP1, SNAP23, C1QL4, RAB10, MAN1C1, ITGB1, TRIM22, UST, GP6, TMEM71, MORC2, CNIH1, ZNF559, FAM184A, SDHC, AARS1, MAPK13, TULP4, FAM120B, GUCY1A1, ANXA5, LY96, KDM5D, PDHB, PIM1, POLA1, GPX1, PSD4, LAIR2, CTDSP2, HCLS1, YME1L1, GGT7, DEXI, CYB561D2, CMTM8, PTCRA, LTK, SYNRG, KCNIP2, PDE6D, SLC35C1, RABEP1, ITPR1, ARID1B, NSF, CD84, CD53, EOMES, PIWIL2, CD81, OR51G2, AKAP7, ZNF365, TLN1, SGPP2, IPCEF1, TASOR, UTY, FNDC9, S1PR5, TSPAN17, TREML1, CD40LG, EPHB6, MARCHF4, G3BP1, DACT1, CALM3, RPS4Y1, MFF, ALDH6A1, PKNOX1, ANO6, AK3, HEATR5B, HDDC2, EIF1AY, DKK3, FAM241A, HADH, CALM1, CRTC1, CEP68, CYP2E1, PARVG, TAP2, PPP6R3, CEP85L, IFI27L2, TNFAIP8, FBXO32, PFKP, RPS4Y2
Column: 41467_2017_2688_MOESM18_ESM.xlsx-c_overlap_early_late-Unnamed_3
Caption: polypeptide strand show clustering in the FAT (21/67 (31%) total mutations) and PI3K (11/67 (**16**)  Supplementary Data 16

Paper: PMC5814445 (part 3 of 7)
